Source: Rummagene, which extracts columns of genes from supplementary tables. Genes are given as human symbols even where the study used another organism, and not in the table's order.

Genes (745): POF1B REPS1 CTTN HLA-A ILK DYNC1H1 UCHL1 MATR3 RAB8B PXN RPL19 GOLGA3 HLA-C APMAP LGALS3 RPL7 FLII USP14 RPL5 IARS2 CARMIL1 ARPC4 GSPT1 H3C15 RPL18A SEMA4D KANK2 DSC3 INF2 DSP ARHGAP12 CNN3 SLC3A2 HARS1 PPFIBP2 FARP1 DSTN ATIC SF3B3 TP53 PACS1 DIP2B DHCR24 TNS1 TJP2 YWHAZ AHCYL1 CYB5R3 IDH2 LGALS1 EIF3G TLN1 GSPT2 ANXA6 EIF4G3 LYG2 COPG1 H3-3A RBM39 H4C1 GLUL HMGCS1 ACACB RPS9 EIF4A2 BRIP1 CPNE3 GSR GNB2 PLOD2 PSMA2 RPLP0 LGALS7 MYOF MYO18A ARHGEF10 RPL27 ANXA1 HSP90AB1 S100A7 SLC29A1 ARAF EIF2S3 FRYL PTBP1 ELAVL1 ALDH2 ADNP ECHDC1 ELFN2 PAPSS2 GAPDH UNC45A KIF16B DST WARS1 CLIC4 DENND4C SLC4A7 UBE2I ARHGEF28 SRGAP2 RAPGEF6 ESYT1 PRDX3 KIRREL1 RPL28 DDX5 PDLIM1 DDX3X TMPO OCRL DSG4 SNX9 NME2 NCOA7 ARHGAP5 PGK1 ANKRD26 AP2B1 NPEPPS CANX USP6NL GNE RAP1B DNAJC13 SH3PXD2A TPM3 EDC4 ANKS1A CCT3 PRMT5 NPM1 DSG1 ABCE1 MCM6 ARCN1 UBAP2 TULP3 PSMB9 SUPT16H SRRM1 HLCS APEX1 PCNA UACA DCD FBL VPS26A CSTB SRP72 RPS13 XPO1 JPH2 GNB1 PLEC TGM3 RRAS2 RPL29 ACTBL2 GAPVD1 TWF2 COPG2 NT5C2 PRDX2 MKI67 CSPG4 ZDHHC5 RPL13 HSPA9 SFN H2AC4 MSN NUP155 SART3 ASAP1 NBEAL2 SRSF11 XRCC5 ERBB2 LLGL1 LMO7 NAT10 SEC61A1 ANKRD50 EIF2AK2 NSUN2 TES SYNJ2 DCTN1 PTPN12 HNRNPF CTNND1 EPB41L1 ARHGAP31 SEPTIN9 PPP2R2A XPNPEP3 MDH2 HINT1 ALDH1A3 MAP4 KIF5B NUP188 WIPI1 RAPH1 CCDC88A SLC39A6 PFAS FCHO2 SEC24C GSDMA FLNC HNRNPA2B1 ANKFY1 PLOD1 APC EIF3A GDI2 ARHGAP29 SNRPB FLNA SEMA4C STRAP PICALM ACSL4 SLC16A3 RAB7A CDSN EIF4G1 CEMIP2 PDLIM5 CKAP5 ASPRV1 PRPF38B RAB1B TGM1 ARL13B SDHA CAPZA2 HNRNPH2 LAP3 PHB2 HSPA4 HADHA HNRNPL SF3B1 PON3 SBSN PPIA H1-2 RPA1 RHOC MACF1 DDX39B XRN1 ACP1 EIF6 MCM3 PLEKHO2 PATJ PLD3 CNN2 CFL1 ZFR AKAP12 ROCK1 SLC12A2 MARK3 SYNPO GSTO1 NHSL3 EVPL ITGB1 HSPB1 FAM171A1 TP53BP2 EXOC4 RAB35 ALDH7A1 ATP5F1B HNRNPU CRABP2 YWHAQ CDC42 PPL TECR ILKAP EZR SHROOM2 RGS12 RPS18 RAB5C CTNNA1 PNN PAICS DDX21 TAGLN2 C2CD2 DUSP14 PALLD NECTIN2 EPB41L5 RALGAPA1 RUVBL1 ERC1 ACTN1 DDX17 FASN SCRIB FLG2 HNRNPUL1 CLTC ERO1A NAMPT S100A8 CSDE1 RAVER1 ARHGAP1 HAUS6 IL38 DDX39A PPA1 RTCB PTPN11 TPI1 TTK SYNJ1 FASTKD4 PAFAH1B1 OAS3 RPL3 MCCC1 PTK7 NOTCH1 DPYSL3 PPP1R13B EPHB1 H2BC1 AGFG1 GSDME COPB1 ARHGAP21 DVL3 ARF5 MX1 A2ML1 ARHGAP35 HAL ACTR1A H1-0 FN1 ATP2A2 GTF2I SUMO1 CORO1B CTPS1 RPS4X RPL9 CALD1 TKT HNRNPUL2 CRYBG3 RALY TNIK FSCN1 USP7 GATD3 UBA1 ARFGAP1 RAB21 MYL12B RPS23 PPFIA1 FAM114A1 PSMD1 PDCD6IP USP31 ECD RPL22 SH3BP4 INPP5E ATL3 ARGLU1 CAPG PSMC5 EEF1G HCFC1 GANAB HSPD1 LRP4 YWHAB CNNM3 PLAA ACACA MYH9 AP3D1 HSD17B4 LPP ATP5F1A DYNLL1 VDAC3 RPS6 CAPZB FLG SEPTIN8 LRRC40 GAPDHS PTPRM PC ARG1 PKM NCK2 CBL PPP1R9A MTHFD1 APOBEC3F RECQL NUMA1 PPFIBP1 TBC1D8 MRE11 MTMR6 CLIC1 ARL3 SUPT5H PTGES3 ACTN4 LARP1 RASA3 CAT SPTAN1 PHLDB1 ALOX12B ADISSP HLA-B LDHB DYNC1I2 SNRPD3 IFI16 RAB3B CAPN1 SQOR S100A11 NPLOC4 H2AC18 FABP5 CD2AP HSPG2 LMNB1 ARHGEF12 PSMF1 ABLIM1 TALDO1 NRDC PHB1 SHMT1 MICALL1 APOBEC3C EHD1 PYGB ADH5 GPI RPL10 PRDX1 CAST MYL6 ZC3H15 ALDH18A1 IQGAP1 RABGAP1 PRMT1 IDH1 IFT74 DYSF DPYSL2 MCM4 PSMG1 GNA11 RAB11A TTN ISG15 ABCC3 PRDX6 CTNNB1 S100A6 PFKP RCC2 RPL6 PCBP2 SERPINB6 RAB13 SFPQ NEDD8 SNRNP200 EML4 TRIOBP IPO5 ABCD3 RPS2 SERPINB5 ARL1 BCAP31 JUP PREP GBP1 GIT1 CASKIN2 KIAA1217 NPTX1 AP2A1 TMED7 ZYX CTNNA2 AP3M1 DARS1 GMPS PEAK1 SPRR1B CCT4 LASP1 SERPINB12 CPNE1 PSMA4 TMEM263 ITGA6 PHLDB2 OGDH MAP4K3 BAG3 UBA52 PAK2 UGDH PSMC2 HDLBP ME1 CSE1L PALM2AKAP2 PSMD2 KHSRP ENO1 PKP3 AKR1A1 DRG2 IFIT5 XRCC6 GLUD1 AP3B1 SHB BLMH GNL1 CAND1 SRSF6 LMNA EPB41 HK1 CKAP4 TARDBP VAMP3 LRRC15 TYMP HRNR WIPI2 WDR44 N4BP1 IPO7 TJP1 CRYZ CMYA5 EPRS1 SRM PPP1R37 MICAL3 CYP4F22 ADSS2 CLINT1 NSF RPS5 STAT1 PFKL TPR VSIG8 SH3PXD2B RPLP2 YWHAE GSN ADD1 HNRNPDL TXN MCM5 ARL8B PRKAR2A SHANK2 HBS1L COPB2 SEC23A MYG1 PSMA7 GGCT TAF7 FGD6 CNOT12 VAT1 ARF3 GTPBP1 RHOA CASP14 RABL6 RAB11FIP5 PKP4 EPPK1 CS SLC7A5 RAB10 DOCK10 RPN1 SERPINB3 RPS3A H3C1 PSD3 TSC1 GFPT1 DBN1 WDFY3 CTSD CALHM4 SMC4 HSD17B10 DARS2 ADK PSIP1 PKP1 NCAPH AFDN NONO COPA RPL26 FMR1 RAB8A TRIO SERPINB4 RPS17 PDIA6 ACLY ARPC1A DSC1 RPS14 PSMA3 ARF4 SIPA1L3 PHGDH RALGAPB HEPHL1 DNMBP RPL17 ESYT2 PCCB ACOX1 HNRNPA1 RASAL2 SMCHD1 APPL2 DNMT1 IMPDH2 SRC KIF4A SLK ZCCHC17 ARHGAP32 ARHGAP39 TXNDC5 ACO1 H2BC5 HM13 MYLK ARPC1B NPHP4 USP5 DOCK9 VCL KARS1 ILF2 RIGI PRPF19 DSG2 ACOT7 NCCRP1 PRDX5 RAN TPP2 FMNL1 DLG1 ATP6V1A S100A14 ARPC2 CBR1 GDI1 NUP50 MCAM RPS6KC1 ARHGAP18 HNRNPM PCCA DBNL RUFY1 SMARCA5 ERP29 RPS16 SYNCRIP RAB34 EFTUD2 S100A9 ARFGAP3 LIMA1 YTHDF1 DIAPH3 SPECC1 MPP7 PRKCA HNRNPD SDR9C7 PGRMC2 IDE NQO1 RAB14 RPS20 EIF5A S100A2 TRIM29 APBB2 RPS15A PHACTR4 MARCKS WDR1 ILF3 LUZP1 RDX PTPN14 SNX1 TTC28 RAF1 ACADVL RAB1A RPL8 YKT6
Column: 41467_2018_5867_MOESM9_ESM.xlsx-ctrl_vs_ARL13B-Unnamed_2
Caption: Supplementary Data 1

Paper: PMC6098020
